Gene lists read by software from the paper's tables and supplementary files (Rummagene). Names were converted to human gene symbols, whatever the organism studied; row order is not kept.

Genes (2277): RLIG1 ATAD1 PARD6A ZNF786 DOC2B ZNF768 MAP2K3 PINX1 SLC4A7 ZDHHC17 FAXDC2 CD209 S100A5 UBAP2 OTX1 ZSCAN23 FAAP20 SLC25A5 PRDM16 AIF1L REV3L AEBP1 LEFTY2 MFSD12 DLEU7 SPACA5 TACC2 TLR3 TIAL1 TRIT1 DCTN3 WSB1 DOHH ARID4A FBXL8 HAT1 SMCO4 COL4A2 SYT2 OTUD4 CCL20 ACTR10 IFI6 TNFRSF13C KIAA1210 RPL35A OR1A2 ECHDC3 FHIP2A PLEKHO1 MIER3 PCK1 VCX3A RAD50 TNNI1 IQCC ABCC10 MAP3K11 CEP112 MRPL55 B3GNT8 ALS2CL FBXL22 KATNB1 MLH3 RHOF PSMG2 KMT2D TRMT61B SNRPE COG7 ZNF677 CLMN PRX TLR5 ADCY7 MCUR1 ZCCHC4 WDR4 LEUTX YKT6 CDKN2A SOWAHB SMDT1 SLC25A22 KLHL35 ZFP14 HSD17B2 FGF11 KIRREL2 NIP7 SIK3 UHMK1 GPR26 TXK ACYP1 NFKB1 SEC61G L3MBTL4 SLC2A12 CFAP263 PAPOLG MED8 CADM3 ZNF670 SF3B4 SLIT3 APOC4 MFF DNM1 PXMP2 ACOT11 HEPACAM ARRDC5 ABCA5 INA USP18 MYL4 CD19 OTUD7A CDC37L1 PRSS54 TET2 ANKRD24 VTCN1 MAP1S GAL3ST3 RALGPS1 MRPS31 C4orf33 CSNK1G2 NHERF4 CHST15 USP44 CDC42BPB FAM151B SYNGR2 ADARB2 ZNF564 ALDH16A1 PLXNB1 TSC22D2 CDX2 ARMC12 QPCTL POLD2 C1QTNF12 ZNF839 MDFIC CRELD2 PDCD2L HOMEZ DPF2 TLE1 GRSF1 HBM MIGA1 PSMG3 G0S2 ACRBP BRD3OS EVC2 PLEKHA7 AIMP2 DRC1 TYMP FRRS1L CHRM1 NUP210 PIAS3 USP3 SCN8A WNK4 LRG1 GOLGA2 SLC25A16 KISS1 TFEB GATD1 WDR87 ATF7IP WASF3 AGBL2 ANKRD10 FERMT2 ZNF565 MAD1L1 TMEM63C RENBP DCD EZH2 RET PRICKLE1 ANKRD52 NAALADL1 ZNF98 CELA2B CHRNE SPAG4 SLC38A1 SPRY4 SEL1L3 OR10AD1 ZNF418 TBC1D28 TYR GLTP SPNS2 CLDN15 KDM4C NAIF1 HEY1 SFXN3 CPEB2 POLR2B GSDMB PHYKPL CRTAP ABHD6 KIF7 GPN2 PCSK1N RFK E2F4 TMEM121B RC3H2 KLF5 VCPKMT CTAGE9 RAPGEF5 STN1 LIAS VEGFD CENPT GPBP1 ITCH LUC7L2 TMEM132D CHST13 CAPRIN2 LPAR5 TYRO3 MAB21L1 TSKS SLC35C1 POGLUT2 SLC11A1 COQ2 PARP1 IL20RB ZNF578 ARHGEF9 CENATAC APH1A ENO3 ERGIC1 ZNF547 ATF6 F11 BGN GSTM2 FREM1 PCM1 TAF1B NRROS DAPK3 PPP1R2 BCL7B POLR3K TSC22D3 C5orf52 CIDEA ITIH1 OR52K2 HIVEP3 PLEKHM3 LTB4R2 SEC16A GOLGA3 OR6K2 ABHD14B DRAXIN JPH2 H3C6 PABIR3 SOX18 CRIPTO ZYG11A C9orf78 MED17 REM1 KISS1R NANOS3 SAMD7 DUSP12 PDYN CLINT1 ANKZF1 ZC3H4 NRL MRPS24 DDX55 ACKR3 OR2C1 PEPD ARL2BP CSTPP1 FIS1 A2M TMEM147 DCAF17 CENPU LRP11 PCSK9 NARS1 GINS2 RSBN1 UQCR10 ITPR3 ENPP6 ZCCHC8 EPS15 TEAD2 PPP5C GPR88 LMTK2 PFDN4 KRT84 GPR6 RBBP4 CDH18 TRAPPC5 ZNF213 LRRC73 RREB1 TAOK3 ANK3 NSG1 VSTM5 CERK ACTL9 VWA3B CPT1C REG4 DMRT1 APLNR PRSS57 EIF3G IGBP1 CLCN7 CFAP44 PLCD3 CRMP1 RARG CAND2 SLC25A23 ZBTB20 OR1F1 CSTL1 MMP14 HHIPL2 COMMD10 CHST11 CHRNB4 PDIA6 ATP6V1G1 LCN2 APPL1 MID1 DMBT1 MED28 CATSPER4 KIFC2 ATF1 AKTIP H1-4 SLC6A4 LTBP1 CYREN PEMT CD101 GUF1 H2AP AK4 UBE2F RNF123 IMPG2 CST1 BAZ2A IL17A IDUA ELOVL2 IL15RA ROCK2 PENK MEFV HDAC7 BPIFA2 RPS15A HSPG2 TM2D3 CCDC88C FZD9 ZNF107 CLEC4D JMJD6 PRRC2B H2AZ1 GPR34 RPL10L ADH7 ULBP3 GTF2IRD2B FCGRT TGDS TEAD3 MAGEA8 PRAMEF2 S100A14 RHBDD2 INAFM1 GSAP SPACDR DENND3 PCBD1 KIAA0040 WDR91 NOXO1 ZNF404 CARD8 CSH2 PQBP1 IRF2BP1 DCLK2 SLC16A2 ASGR1 MYL3 FNBP1 SAMD4B TTLL1 CCN4 SQSTM1 ARAP1 HTR3A ZFHX3 STYK1 IARS2 SIRT1 ZFP36 SHISA6 CGGBP1 GDF3 ZNRF3 ZNF763 LRRN2 ZNF567 PAPOLA CALML4 DGKQ LYZL4 ZNF718 OR3A3 GNAI2 LRRC75A IL18BP TTC9B CCNK UNC5A NKAIN2 MAP3K4 PYDC1 ADAM7 SH3KBP1 TTF1 ZCCHC2 ATG16L1 CAV1 FGF19 QTGAL NKX2-8 IL27 PAPLN ZNF644 TMTC2 GSTP1 ZNF480 GREB1L PPDPFL HDAC10 ATP2B2 FOXD2 CCDC106 USB1 CGA RRAGD RUFY1 PLPPR2 ENTPD1 C8orf82 PRKX FIMP1 PEAK1 DRP2 RBM20 CFTR PRORP DMRT3 FZD1 DEFB119 ACP1 SLC27A5 ARHGEF39 ATXN7 KIN MIEF2 MIP NUTM2F SIGLEC7 PRR14 ATG101 LONRF3 TP53I13 WNT2B IPO5 RER1 CCL25 DZIP1 KLHL36 CCDC61 SUN2 MMRN2 CCDC6 RABGAP1L BAIAP2L1 UAP1L1 SLC30A5 CCPG1 AIPL1 SLC7A7 PRR15L RTP1 PPFIA2 NFATC2 GPHA2 MGAM DHX30 NPFF SEC62 OAZ3 AP1S1 SIRT6 PSMD11 CTCF E2F2 HTRA4 KRT80 FGF17 AMOTL2 ALPI ATP5F1A FXR1 PGA5 ARID4B P3H4 NCKAP1 CCDC12 PROCA1 CYP4F8 CA9 RAB11FIP4 SRSF2 PCLAF C1QTNF4 SHANK3 BTBD9 ATP2A1 ERCC1 CRACDL IGFBP6 DTHD1 PTBP3 KCNG4 SPA17 SLC17A1 USP28 FUCA1 OR2T27 LIN37 MTX2 SCD ASB13 PTCD3 UNC119B PLPP2 GJA8 WNT11 RCBTB2 LTB4R KRT35 SOSTDC1 IL11RA PPP1R3B ZNF225 ADCK5 RNPEP MALT1 USHBP1 ELAVL1 NDUFB4 PEX39 CPN1 UBB SRXN1 COL8A2 ZNF667 RND2 STC2 EMP3 HAPSTR1 ZNF595 LYRM2 LTK YBX1 RPL14 PLCB3 RPS8 ANXA8 FANCD2 CC2D1B FNDC11 CIMIP2B ATP8A2 ERVFRD-1 KAT7 ZNF628 ACP5 ASAP1 ZNF326 DNAJA1 ARPC3 FBXO25 ASB4 IRAK2 PRTG PNLIP CARNS1 POU2F3 NFIL3 FUS DUSP15 KRTAP10-8 LRRN3 NR4A1 PRKRIP1 DYNC1I1 LGI2 FOXA3 KIAA1549L APBB1 GALNT18 TMEM39B CACNA2D1 PLEK2 MTTP HOXB5 ZNF813 FAM9C PFN3 SCD5 ITGB1BP2 ZFYVE9 LRRC32 ZNF329 CEP295 TMEM70 CASP8 MYO1B SLC43A3 ST8SIA3 CD63 CD47 PDLIM4 PLAAT5 MYH7 C20orf96 B4GAT1 SMIM21 SPEN OPN1SW MACIR PTPRN RSRP1 CKAP2 TCP11 PNPLA5 PRDM11 NEXMIF SLBP RIMS2 SHPK BPNT1 MYO5C TRIM67 SOD3 KCNK3 CFAP65 RTN3 S100A9 HTT ACCS CCDC174 EXD3 CYP11A1 TUBB1 GTF2H5 GALNT6 RAI14 OR4D11 RANBP17 TOP1 ZNF410 RAPGEFL1 IFNK BCO1 SNTN MYG1 MTIF2 TMSB4X RBM15B CCDC92 PTPN2 ENDOD1 ATP11A GRM2 DDX56 C8G MAN1B1 TRIM28 CRHR2 PYGO2 TSPYL2 SLC7A10 CFAP45 RETN SERPINI1 UBTF LZTS2 IL27RA MYO3B AGAP2 ZNF384 SLC25A29 SPEF1 TNFRSF1A GRM8 U2AF1L4 ERMAP DPP8 RBMXL1 SERPING1 BLOC1S3 TREH GALE TMEM222 TNFRSF1B EPHX4 NUDT9 DDX46 ERCC4 CWC27 TMEM192 PFAS MS4A4A CCDC57 ZNF12 DCUN1D2 PKP4 IGF1R C1QTNF8 SERF2 KDELR3 TADA1 MT3 WDTC1 ENTPD2 DHH SGSM1 PKD2L2 CYP2W1 RNASEH2C KMT2B DNMBP PSMD9 ENOX2 H3C12 FOXL2NB MYO7A HPF1 DSP PER2 TMEM26 RRAS2 IL17C IFNGR2 PRDX1 SRGAP1 CHSY3 FKBP11 LAMC1 ARL6IP1 GRM4 PNPLA2 ACKR4 ZIC2 TMEM237 TMEM202 FAM219A OR4E2 IFFO2 OBSCN C1orf50 PPP1R9A SGK1 ENHO KRT1 ELP1 NBEAL2 THUMPD2 NEFH ZNF777 TLX2 NCKAP5L TMEM132A UBXN10 FOXH1 CES3 AKIRIN2 FAM91A1 ASNSD1 OXER1 USP12 PTK7 MMP13 SF3B2 IAPP H3C11 FKBP1A TTLL4 ECPAS NR5A1 MYL6 GGCX PRR19 PLA2R1 ZNF710 DNAJB7 ICMT BFSP2 TTC39A MPPED1 ERCC6 LIMK2 CFAP90 NT5C TMEM131 PMPCB ZMYM5 HOMER3 FAM237A CRIP2 HTATIP2 ARHGEF2 NRIP1 C15orf61 LIMK1 TEF DIRAS3 FAM180A HINFP PPAN-P2RY11 PHACTR4 DDX59 RIBC1 APOE MAP2K2 CYB5D2 LDLRAD3 TNFSF14 GPX7 SESN2 ARHGAP30 PPP2CB BIVM MYL12B MTG2 SLC7A5 CA7 ZNF354B GOLM2 ZNF571 TM2D1 KCNE4 EVC OGFOD3 STK32A GRID2IP H3C8 DUS4L FBXO8 ZNF697 ARHGAP20 MYCL CCDC160 TTC22 ENOPH1 TGFBR1 NOCT MANEAL SMC1A MGAT4B PRDM5 MOB3A CDH3 NKAIN1 FCN1 ZIC1 PSMA7 FGFRL1 NAPSA EXOSC10 EIPR1 XXYLT1 NEIL3 ELK4 RPTN NTRK1 CTSZ CNNM3 FUT7 SLC22A15 GFPT2 ZNF444 EIF4G3 ZNF17 RLF KRT3 USP16 TLNRD1 PRELP AGRP CGREF1 PNPT1 TFF3 CDK3 USP36 ZNF514 TPT1 RIPK2 SLC25A18 NANOS1 ZNF529 SLC25A47 RAMAC CD1C EXOC3L1 TBX18 ARHGAP33 KLK12 CASC3 MYOZ3 OR10G3 ABHD15 MVB12B PKN3 MACROH2A2 EMID1 TSNAXIP1 MTMR2 SIRAL2 TMED3 LONRF2 KCNN2 ANKRD30B B3GAT2 BABAM1 AK8 MYO6 NLRP3 PRRG3 CSNK1G1 STOM PRSS33 CD38 LPCAT2 FAM3A LHFPL2 ALDOC AIMP1 CXCL8 KRT72 BTBD3 KIAA0319 ZNF621 SAAL1 MYL10 TCFL5 FAM78A HEPACAM2 GPLD1 PMS2 SP8 ITIH3 ITGB5 ZFYVE28 WDR90 TMEM71 PCDHA10 GPKOW LRIG3 PELI1 SLC7A6OS CIBAR1 ALG11 CST6 GBP5 VN1R2 NECTIN4 MS4A12 SNU13 LAMB1 ITIH4 A2ML1 RIMKLB GFRA3 RIC1 LGMN FOSL1 BIN1 CDH1 AK3 NDRG2 INSYN2A SFTPA2 PCDHGA5 ELP6 FAM13A HMGB2 COLGALT1 ABCG2 PI16 GEN1 WAPL COL4A1 P2RY13 FLII RAI2 WWP1 KYAT3 COPZ1 SH3YL1 ZIC4 PABIR2 KCNMA1 COMP F2RL3 PPIF MED16 ANKRD13C MIXL1 MB21D2 RNF24 ECH1 SYNM H3-4 TOP6BL ZNF654 SFRP5 CCDC148 RBM12B TTC7B NRXN2 CCDC183 POLR1A ZBTB44 NDST4 CFAP95 PSCA TENM2 MBNL3 HOXB3 THOC7 TMEM233 IL17REL THEM6 ADA2 SYNGR4 IQCN GRK4 TMEM125 COX7A1 ANXA2 GMPPA HIC2 TRPV3 RHEX TMEM205 AFAP1L2 CCNB2 DUSP9 UBE2Q2 IL1RAP RGS6 CDK2AP2 BCOR DNA2 LGI4 AJM1 SPATA19 ARF5 MPST PDCL TEX36 EID2B MS4A6A WDR45 MIEN1 HEATR3 CTRC BAIAP2 PCDHB5 RPL7L1 KANK3 GRIA3 CSTB SYN2 ARHGEF25 FBP2 ADGRE2 IRF9 LHX2 HROB RNF25 PTH1R SWI5 CAPZA2 GABRA4 C2orf76 PPP4R3A SPMIP9 RAP2A TERT C17orf100 TNFRSF10A NAMPT SEC24D TIMP3 CAPG NPAS3 EDEM3 GINS3 SPAG9 OPRL1 TMEM185B C14orf119 PDXP SLC10A4 KIAA0232 ZNF525 HOXA3 LY6K TGIF2 SUSD1 MSX1 RNFT2 SYT7 COL23A1 FASTK METTL16 GABRP SLC24A4 CNPY1 ZNF492 ITGA6 SLC34A1 ERC1 IFIT5 NPSR1 MTMR14 BANP HCFC2 TENT4B LRRC23 OIP5 ZNF280C UBA52 ALPP SLC20A1 HDHD5 PRSS53 TMED5 GCC1 ANO2 RPL26 PLPBP USP46 NHS AMMECR1 PBK NPEPPS RETREG1 TSHR MRPS27 PIK3CB OPRM1 CSAD POLR2J TAF4B PRKCSH TRIM59 WNK3 LAMTOR3 NME6 CREBL2 ACTB SKI NACA PIK3R1 WDR33 ASPSCR1 MYH13 PRKACA SGSM3 OR4D9 RPL29 PNLIPRP3 NOX3 SDE2 UNC13A RPP30 ATP1A1 KHDRBS1 TAPBPL ERI3 PABPC4L TIMM17A CAVIN4 NBR1 RTEL1 RMND5A LGALS2 TAF1A CENPI HDAC6 CEMP1 OPA3 OR13J1 ASAP3 PPP6R1 OR5AR1 P2RY1 APOC2 DAAM2 CIPC LRRC4 SRD5A1 BNC2 NANOGNB PLLP FUOM RAB4B COPB2 NHERF1 KCNE2 PNRC2 PAK1IP1 GLOD4 CIB4 KLC1 SEMA3G P2RY2 TENT5C MPG SRARP ARHGAP31 SYT5 RBM25 CDC123 ANGEL2 RIN1 TSGA10 DRAP1 WNT4 SLC27A2 SIGLEC1 PEX10 MPPED2 TRAPPC3L PLCH2 GCOM1 UQCR11 SNX18 SLC25A37 CIAO2A ZP1 C12orf57 TRAPPC12 SYMPK GABPA PITPNM1 ABI1 ADCY1 EIF5B KIF21A FAM167A CAV2 TCEA2 USP47 C1QL2 SEMA3F TP53INP2 UNC13D GLB1L2 PARP9 MCL1 FABP3 WDR89 SPAG7 ANKEF1 PAQR8 BOLA3 RWDD2A TPPP3 EFHC2 FOXO4 BLVRB GSTA3 HGS MYO1C ZDHHC14 UTS2 SHBG AP5B1 PAFAH1B3 RIOX1 RPS6KB1 IQCH NEK4 MAL RACK1 ALAD AVL9 PTCHD1 TCF12 RPS19 ANKAR TMEM244 OR8H3 FCRL6 MAGOHB PSG6 SLTM MEF2C MFSD1 RNASE8 CSGALNACT2 XRRA1 ARHGAP28 MRPL20 SLC2A3 EIF2B3 FXYD1 SHARPIN PPARG CLEC9A KCNE5 TOP3B YEATS4 RASGRP3 FAIM PLAG1 PRG4 APOBEC3B GGA3 NCOA7 PBDC1 PPP1R14D ANGPTL8 CDH26 CDKL2 RAMP2 CCRL2 POLR1E ZNF785 VENTX SLC39A10 TXNDC11 GABRR1 NCAM1 KCNJ11 ORC1 EED ERP27 GTPBP8 ZNF592 IL38 ATP6V0E1 CDH22 PDCD6 SPACA4 RPL30 NBPF1 ACY1 CAP1 ALOX15 CKAP2L PDK3 DBNDD2 PRIMPOL SYT9 TNP1 GPR137 FAM221A SOAT1 ACTR3B MTR UPF1 NIPA1 CPQ HYKK TUBB3 DYNC2I2 SEC31B IHH SPATA31D1 ZBTB48 EIF4A2 SH2D6 DYNLT1 ZBTB42 KLHDC8A UTP14A CRK ADIG RPL5 PDE6C ZNF695 CNFN RUBCN SNX4 NIPAL1 BCL11B SUSD3 ZNF287 EEA1 KIF26A ARMC8 EIF4B RHEB S100A13 DHX32 RNF186 ACAP1 ANXA8L1 ARRDC4 HECTD4 LRRC55 EMILIN2 MAB21L3 QSOX1 SYNPR UFC1 OR5AP2 FXYD5 PARVA LOXL4 DALRD3 SMIM32 UBE2M SUDS3 TMEM72 PLEKHA6 DUSP6 LPAR2 ZFAND5 FAHD2B METTL8 KCTD15 TMEM109 CCL24 POLL MSR1 SOX8 OR7E24 DPYSL2 SP1 B4GALT5 ZNF317 MAK GUSB PCARE EDC4 TRAF4 FAM168B SLC38A10 RSPH9 RABIF COPG1 HIGD2A B3GNT2 LRTM2 LRRC42 UPB1 SLC13A5 NDUFA2 ZNF536 TRADD TNFSF10 RANBP10 CLEC2L MTAP COL5A1 PPP1R12C ZC2HC1C ZNF354A TENT4A NPHP4 PWWP3B KLF12 LHX8 CD300LB TASL SCRT1 PCYOX1 PPP2R2A ST3GAL5 TOR1AIP2 HHIP TMBIM6 NIT2 KRTAP19-3 VPREB3 USP22 NCBP3 TACC3 CCDC13 ADAP2 FBXW8 ARVCF ZNF284 FZD8 KIF12 ZAR1 TRIR SNED1 STX16 FAM169A PCDHB4 ACTN1 AQP4 SCIMP SLC35D1 CSRNP1 SH3TC1 SNAI3 NPC1L1 AADACL4 MAZ MS4A3 NAA30 BICD1 NAA10 BORCS5 TUBA4A CYS1 KIF16B AKAP8 F7 NALF1 FABP4 FAR1 PCDHGA11 RRAS NUP98 TMEM165 EPPIN C4orf36 KIAA0825 MAP3K9 C2CD5 CNKSR2 KDELR2 RIBC2 SIGLEC14 C11orf42 C11orf24 CELF1 TCEA3 IVD MANSC1 STRBP ENDOU LPAR3 FRMPD4 GPSM2 SLC32A1 S100G GPR137C POP7 LMNB1 CDC45 KCNC1 RANBP6 CYRIA CDC27 FAM107A CNTF CEACAM8 MCRIP2 CORO1C CSF2 CIAO1 TAB3 ROPN1B LMNTD2 SH3PXD2A TMEM254 TMEM9B OAF PDX1 SPG21 ATG7 FUT5 DYRK1A NEK9 NPPC TRIM4 SFXN2 BMP6 MARK4 GDF9 TSPAN1 OR6T1 KRTAP22-1 SLC13A3 OR10S1 VSIG1 SLC5A1 INF2 PRKD3 NELL2 SNRPF ACVR2A CD44 RBM8A SLITRK2 SCCPDH H1-8 AHCY PHYH KRT6B RIMS1 MAD2L2 SLC17A7 DPEP2 GSTO2 PEG10 ITPRIPL2 LARP1B BCAR3 YTHDF2 EEF1A2 NXNL2 AHSP HEBP1 ESX1 PRPS1 TMEM183A CYP2A13 MNMIP1 FMR1 C1QA CEP192 IL4 C1orf174 YBX2 KCNK15 POU5F1B HID1 DEFB131A CSH1 RASA3 CXCL12 NDUFA12 PACS1 TMEM115 PRP4K KCNA3 FARS2 TNFRSF10B SPTY2D1 KLHL2 KCNAB2 ASB16 ZNF93 MAOA RPF1 PPP1R7 KRABD3 FAM216A NEFM KREMEN1 CSRP1 PCBP4 TOB2 BATF ATP5MC2 ECHS1 DUSP7 AQP5 PPP1R14B TIGD6 RALGDS AAR2 MAP10 PLVAP GAN QSER1 DOCK6 SERPINB10 USP10 CTSF NDUFS2 IFT54 ABCC12 ATP6V1E1 ZXDB RBM47 PRKD2 NRGN RDH8 EIF2AK2 TMC7 MGARP LMNTD1 PLCB2 HAO2 HOXC13 E2F6 TYMS ASL AP2M1 NLRP6 CYP8B1 METTL25B CDC14C TCL1B CRTAM CHPT1 TTPA RAB8B P2RY12 TSPO APBB1IP NOL6 AGAP3 MRPL40 LGALS7 SEMA6B ZNF44 TLR9 MAP4K1 UACA NCOA4 TPM2 TGIF1 EXOG FPR1 SEMG2 CSNK1A1 RALGPS2 WDR76 ADORA3 SOCS6 CIMAP1A GOLT1B AMIGO3 TMEM198 IQCJ MTSS2 SHCBP1L RELT EPM2AIP1 MYH9 NT5M RBPJ PPP3R1 OR2M2 FXYD4 SNX1 CLDN9 INSM2 KLHL15 GCG GARIN2 VWC2 PSMD2 NCR2 GNLY VWA1 CYB561D1 MRNIP STK11 PRNP DPYS MBL2 CRYGA MGRN1 ABHD17C GSC2 KLF1 SELENOI HPR TIMM17B BHMT OR8H2 ATXN3L ZSWIM1 C8A TBL3 SMARCD3 RAD51AP1 CMSS1 TIMM29 NOS1AP B3GNT5 AGA TDRD3 CMTM3 RWDD2B OSGEPL1 FBXW5 MFN1 GPR153 BMX KRT77 DCSTAMP PEX19 LUZP1 TBX4 ORC2 OR1L6 SNAPC2 PSG11 TRIM13 AHDC1 CSF3 RNASEH2B RPS19BP1 ISYNA1 FAM193B SOX9 DNAAF10 ROR1 NF1 PXDC1 SAR1A AOC3 SELENOM KRT6A RCC1 QPRT ENTPD7 DDX25 FAM241A ZNF441 DNAJB1 TMCC1 ITPR1 ACTBL2 SPATA32 VWCE H1-10 HAS3 SFTPB ZNF451 TAF5 TMED4 TIGD2 CPTP RHOA MICU3 METTL14 MFRP KLK5 TNFRSF8 NTN1 SLC25A43 C1orf54 ASB7 BICDL2 APOA4 SALL1 TIPIN ACAD10 CA11 PTRH2 BTBD1 OTOA ARMC1 PRTFDC1 DLGAP3 MRPL9 BEX2 TSPO2 RPS6KA2 PLXNA2 SPINT2 WDR59 RAPSN VPS33B PEDS1 OR8B8 TM4SF5 ATOSA B3GAT3 TMC1 UBE2D4 ATF5 ZNF266 JPH4 FBLL1 GPATCH11 WNT16 BMPR1A TRAPPC11 EZH1 ARSK OPRD1 RNF168 MME SERPINF2 UGT1A8 ATP6V0D1 PITX1 COG4 P2RY14 BICRA CYP46A1 LRWD1 PCIF1 RLN3 PKD2L1 ADO RNF220 THAP6 PIGX RGS9 SEMA5B MFAP1 ATPAF2 REEP6 PRRT3 FAM89A NOP2 BTLA USH1C HSPA5 OTUD5 RAB36 ZNF577 ZNF682 SHB GRIK3 PBX3 CRBN SMAGP CLDN16 MED20 KIF5C CLCNKB TBCA GINS1 ADAMTS15 RNF135 PDC TAS1R1 CPZ IL22RA1 PTPRH AGK CFAP77 BCLAF3 NHP2 H2BC17 CPA6 DIP2A SLC39A13 C3orf22 KLHL25 BACH2 SNAPC5 CD302 INTS6L UQCRQ TUBGCP6 RSBN1L SLC33A2 NOL4L IGSF6 GLRA2 FAHD1 DPP7 VASH2 PCDHGA4 ADGRG2 SCAF1 MRPL24 MOSMO KDM2A MYO1E BCAR1 PCDHB3 ZNF778 ITGAE HBS1L SLC3A2 EMD THNSL2 TRAPPC2B B4GALT3 UBL5 RUFY3 TTC36 SAMD1 PCK2 SH3PXD2B OPTN TRMT2A RGMA CHST4 OR52W1 KLHL21 NOP53 HDIP1 TARDBP IL20 PDAP1 SMIM24 PFN1 TM7SF2 MGAT4A NUDT8 MKRN2 MEGF8 KDM4D LYN ZNF32 UBQLN2 EIF2AK3 KRTAP6-2 PNPLA3 NCOR1 FXYD7 SLC39A2 WIPF1 RUNX1T1 GANAB PYCARD KCNH6 RAB9A PDCL2 SRSF6 HEATR1 DENND2A DNMT3B BCL2L12 GCSH DPPA4 GPR132 UBFD1 PLK1 OR2C3 C2CD4B PAK4 PSG3 TMEM38A TMEM129 LINGO3 RAB22A CCDC88B LOXL1 PLSCR3 LAX1 TBCC MRPL17 VSTM2L RNF167 TTC3 CSK ADAMTSL4 LIPH GET3 HIRA ZFAND2B DOK7 PHC1 ZP2 CCDC33 OTOR SLFN5 IBTK KLHL26 SACM1L CNNM1 YIPF7 SIRT4 ST7 EDARADD CIMIP2C SPANXD LRMDA GPC2 RBM34 RIMOC1 ABTB1 GLRX MINPP1 UNC5CL INSIG1 GAPVD1 GPBAR1 ATXN7L2 ZNF28 LCE1D CDK5RAP1 CCDC138 GCH1 DNAAF4 DEFA4 CELSR2 DFFB DHX9 CXCL10 SLC25A32 PDPR DCN SEBOX MMGT1 PTPRS NOA1 CHST8 CAPNS1 CELSR1 TBPL2 SLC16A7 EVPLL FABP7 PIK3C2G NTF4 CD244 CLMB CEBPB BAG3 ERC2 NOS2 AOC2 SWSAP1 DPPA3 WDR53 SNRNP25 LRRC45 PTDSS2 C1QTNF5 RPA1 NMT1 ANXA11 MAP3K6 ABO UBE2D1 C9orf152 HTR5A LRIG1 SERTAD3 ATXN2L DNAJB6 MITD1 FSIP1 TUBA1C CACUL1 DEFB124 GATB EFNA4 INTS1 CENPB EFNA1 ARNT PDGFRL MOSPD1 PUSL1 HSD17B3 PCDHGA9 TAGLN3 ZNF283 IDNK NOL9 TBCEL SULT2A1 RIOK3 ASF1B TRIM69 ZNF793 RBM33 PACC1 PMAIP1 RSPRY1 TOP2A SP2 SAP30BP FMN1 NLRP8 NDUFAF3 GARIN3 CCDC124 ZNF701 R3HDM2 SLC7A9 C19orf18 SPEG SMIM10L2B KLK4 SCO2 GYS1 NHLRC1 CHRNA6 TCF20 VSIG2 GATA5 OR52M1 POLR2L PRAMEF19 YAP1 PIGL EEF2KMT POMGNT1 VPS53 CCDC7 IL19 TPRX1 PPIL2 KLHL41 ASF1A GFER HES2 KCNQ4 ZFR2 XRCC5 GAREM1 LRTOMT CHRNA3 PATL1 ZNF300 CMPK1 PIK3CG CD4 NAV1 RNF4 DAPK2 TMCC3 MAP1LC3B2 DNAJB5 SLC4A2 GCK FIGLA TOP1MT TRAP1 SLC26A9 MRPL15
Column: 13072_2019_255_MOESM2_ESM.xls-Table_S9_Cell_Specific_Promoter-geneName
Caption: A total of **2**  Additional file 2. Additional Tables S2–S4, S6, S8, S9, and S11–S15

Genes (19): MYORG SARDH F7 RNF123 CCDC102A PFN3 EPG5 LIAS EXOC3L4 AKNA LRRC3 WHRN SIGLEC15 TNFAIP2 DOK4 F10 HSPB9 KAT2A KIF24
Column: 13072_2019_255_MOESM1_ESM.docx-2-Gene
Caption: A total of 2**1**  Additional file 1. Additional methods, figures, Tables S1, S5, S7, S10, and S16, and references

Paper: PMC6357467
